Source: Rummagene, which extracts columns of genes from supplementary tables. Genes are given as human symbols even where the study used another organism, and not in the table's order.

Genes (39): CLTA PSMB1 MACROH2A1 KIF14 ZWINT CENPK NEK2 MYBL2 SF3B2 CDC42 POC1A RPL36AL CBX3 GSTO1 MT-ATP6 ZC3H15 CENPA LSM7 SEPTIN7 SPA17 ENY2 LDHB SRRM1 SNRPB2 FOXM1 HMGN1 KIF2C THOC7 POLR1G PFDN2 CIP2A RACGAP1 PARK7 SPC25 COX8A ATP5F1B TAGLN2 PSMD7 KTN1
Column: peerj-12-17616-s011.pdf-16-NCAPG2; peerj-12-17616-s011.pdf-16-NCAPG2_1

Genes (41): MRPS18C MRPL36 PRPF40A DBN1 TXNDC17 POLR2F MRPS26 RBM3 MAD2L2 SMARCA4 SMARCB1 UBE2M PKM RALA PPP1CA ALCAM EIF5B CEP70 MT-CO2 PCM1 GINS2 AURKB PSME2 ARF1 C11orf58 MRPL52 DNAJC9 UBE2N SSNA1 PNO1 PRDX3 COPS6 LRR1 SMC3 DDX3X PSMD6 TMPO CYC1 MRPS34 PLP2 LYAR
Column: peerj-12-17616-s011.pdf-17-RAC1; peerj-12-17616-s011.pdf-17-RAC1_1

Genes (41): EID1 MDH1 UFD1 DCTN3 MLEC EWSR1 SPATS2L SNRPA CD59 CNBP PSMC6 NDUFV2 MRPL4 NSD2 SRP72 MRPL15 SLTM DYNC2I2 LTV1 MRPS12 USP14 MRPL27 TOMM22 DNAJA1 NDUFAF8 DHFR MRPS10 ZNF706 NOLC1 DNAJC7 MLF2 BUB3 RRS1 ITGB1BP1 SUMO3 CCDC88A CDC123 SRRT PAK1IP1 MIS18A MRPL54
Column: peerj-12-17616-s011.pdf-18-UBE2I; peerj-12-17616-s011.pdf-18-UBE2I_1

Genes (42): TUFM GTF3C6 MRPS7 PHLDA2 DIRAS3 SDF2L1 STRAP RPL26L1 BOLA3 NIFK AHSA1 SON EMC6 POLR2J MRFAP1 RBX1 NIP7 GPN3 PTTG1IP DCAF13 TAF9 TOMM34 SRM SEPTIN10 KRT10 S100A10 GNG11 TXNL4A POLR2E MRPS23 RTCB HTATSF1 COA4 MRPL41 MRPL43 EEF1E1 HACD3 EIF4G1 POP7 ARL3 ITGB3BP RRP7A
Column: peerj-12-17616-s011.pdf-19-PSMD3; peerj-12-17616-s011.pdf-19-PSMD3_1

Genes (42): BRIX1 RBM42 ATP1B3 EIF4A3 GRK6 RRP36 CDV3 MRPL11 ACOT7 GCSH MTCH2 PAK2 KDM1A SELENOH NQO1 DKK1 TIMCC SMARCA5 GNL3 PSMA5 TFAM KPNA4 NCS1 ISOC2 DAZAP1 NOP16 CD44 PRPF31 FRMD6 MAZ MRPL28 CAPRIN1 CCDC124 ZNRD2 CAP1 MYEF2 DNTTIP2 UCHL5 GRPEL1 HNRNPF PFDN1 PPP1CC
Column: peerj-12-17616-s011.pdf-20-SPTBN1; peerj-12-17616-s011.pdf-20-SPTBN1_1

Genes (38): ANAPC15 GOT1 TMX2 XRN2 DDX24 IFRD2 NONO GAR1 NAP1L4 GLO1 BAZ1B PLEKHJ1 BRD7 BCCIP SMARCC1 ARHGDIB DEF8 TXNL1 SRSF5 UQCC3 ANKRD11 IMP4 HMGN3 UBA2 NOSIP TBX3 PSMD4 NCEH1 CNIH4 BOP1 FBL CCND1 MRPL1 TCERG1 CTNNAL1 TBCB EMG1 PSMD13
Column: peerj-12-17616-s011.pdf-21-CCDC59; peerj-12-17616-s011.pdf-21-CCDC59_1

Genes (40): PDCL3 HDGFL3 TCOF1 GNPNAT1 DCXR BRMS1 TSR1 DHX29 NUP37 ITPA CCAR1 ACIN1 DENR LYPD1 ESF1 RNPS1 BCL7C IK DYNC1LI1 RECQL H1-10 TXNDC12 SCLT1 NUDCD2 DDX1 CHCHD1 EPB41L2 NOC2L FABP4 UTP18 CCDC137 RRP1B ELAVL1 COA6 RBM17 TIMM8B MRPS35 PPP2CA PSMC2 DCBLD2
Column: peerj-12-17616-s011.pdf-22-UAP1; peerj-12-17616-s011.pdf-22-UAP1_1

Genes (32): BMS1 SPDL1 NHERF2 TIMM50 RGS4 EFHD2 PHLDA1 IMP3 NAA15 WBP11 FUBP1 BAZ1A PHAX KPNA3 IFT25 H1-5 ADAMTS1 TOP2A KRT19 H4C3 CWC15 PUM3 DNAJC2 ABCF1 MT-ND6 CDK1 RAB8A SVIP FOXC2 UBE2C RGMB TAF15
Column: peerj-12-17616-s011.pdf-23-SNRNP25

Genes (42): IFT25 TPX2 RGMB MT-ND6 ABCF1 CENPF H1-5 CKS2 HMGB2 PHAX ADAMTS1 RGS4 MKI67 KPNA3 SMC4 TIMM50 EFHD2 KPNA2 TOP2A SPDL1 SVIP NUSAP1 IMP3 H4C3 KRT19 PUM3 CWC15 BAZ1A CDK1 NHERF2 UBE2C PHLDA1 FOXC2 FUBP1 WBP11 RAB8A BMS1 CENPE TAF15 NAA15 ASPM DNAJC2
Column: peerj-12-17616-s011.pdf-23-SNRNP25_1

Genes (42): TUBB4B TMPO CEP55 KNL1 PLK1 H2AX NDC80 CKAP2L H1-2 DEPDC1 HJURP TYMS CDCA2 NUF2 BIRC5 KIF2C KIF11 KIF23 GTSE1 KIF20B HMMR CCNA2 CDC20 CKS1B FBXO5 NCAPG SGO2 CCNB1 STMN1 AURKA CDCA8 RRM2 CKAP2 TACC3 DLGAP5 ARL6IP1 PBK SPC25 AURKB H1-4 H1-3 UBE2T
Column: peerj-12-17616-s011.pdf-24-ANLN

Genes (41): TUBA1C SMC2 CENPA BUB1 MAD2L1 SHCBP1 PCLAF KIF4A TK1 BUB3 CENPU ORC6 CLSPN CDC25B CENPK ATAD2 DBF4 RACGAP1 KIF22 PRR11 FOSL1 SPDL1 ZWINT KIF14 RRM1 BUB1B UBE2S KIFC1 MCM7 MELK CCNB2 ECT2 SGO1 CENPW SACK1D TTK KNSTRN H2AZ1 DEK DTYMK DNAJC9
Column: peerj-12-17616-s011.pdf-25-DIAPH3

Genes (41): KMT5A NCAPH MYBL2 SMC3 NEK2 USP1 NASP H1-1 CCNF CBX5 PSRC1 FAM111A LMNB1 NCAPD2 CDCA3 SMC1A TUBA1B HMGB1 RAD21 HELLS PIF1 UBALD2 ESCO2 CDCA5 MIS18BP1 CKAP5 DNMT1 PCNA NSD2 VRK1 CIP2A INCENP NCAPD3 RAD51AP1 KIF18A PTTG1 CDCA4 PRC1 FOXM1 MXD3 PGP
Column: peerj-12-17616-s011.pdf-26-CDKN3

Genes (24): KIF15 G2E3 BARD1 DHFR SKA1 FANCI SKA3 ASF1B C21orf58 BRCA1 CDKN2D CMC2 EZH2 SAP30 TUBB1 GMNN RPL39L MND1 FEN1 BRCA2 RFC3 SYNE2 GAS2L3 CDC45
Column: peerj-12-17616-s011.pdf-27-HMGB31

Genes (41): RFC3 CMC2 DHFR EZH2 ASF1B FANCI CENPN CDKN2D MIS18A SAP30 BARD1 PHF19 CSE1L TUBB GMNN CIT G2E3 BRCA1 C21orf58 SKA3 EXOSC8 GAS2L3 HSPA8 CENPM RPL39L NCAPG2 SYNE2 LMNB2 RANGAP1 GINS2 CENPH KIF15 BRCA2 POC1A PIMREG CDC45 DUT FEN1 MND1 SKA1 TRIP13
Column: peerj-12-17616-s011.pdf-27-HMGB3

Genes (36): CPAP MCM5 CCDC18 RAD18 MCM4 CEP152 TTF2 HYLS1 CEP128 PKMYT1 BRIP1 CDC25C PSMC3IP PCNT MGME1 HAUS8 CEP78 ATAD5 RFC4 LIG1 E2F7 EMP2 ERCC6L CTCF CEP57L1 NEIL3 SPC24 CENPL TEDC1 MYBL1 CDT1 STIL RFC2 CHAF1A MASTL TCF19
Column: peerj-12-17616-s011.pdf-28-GPSM2

Genes (42): CHAF1A EMP2 TEDC1 HYLS1 CCDC18 RFC4 PSMC3IP RFC2 BCL2L12 BRIP1 ERCC6L SPAG5 ATAD5 RAD18 LIG1 CCDC34 CPAP CDC25C CTCF TCF19 MASTL PKMYT1 CEP57L1 NEIL3 ITGB3BP CENPL TROAP SPC24 MGME1 STIL MCM5 CEP78 E2F7 PCNT HAUS8 CEP128 CDT1 MYBL1 LRR1 MCM4 CEP152 TTF2
Column: peerj-12-17616-s011.pdf-28-GPSM2_1

Genes (40): SNRPB POLD3 H1-10 RPA3 TUBG1 YWHAH ANP32E TPRKB NUCKS1 PA2G4 SSRP1 DYNC2I2 PTGES3 KPNB1 PRKDC SNRPD1 WBP11 CHEK1 HMGN2 LSM3 DIAPH1 CACYBP TUBB6 WEE1 BRD8 HAT1 EXOSC9 CENPX RANBP1 MZT1 SMTN DDX39A SRSF3 FUS PPM1G TEX30 HSP90AA1 NCEH1 PARP1 PHIP
Column: peerj-12-17616-s011.pdf-29-PSIP1

Genes (39): FST HMGA1 CCDC80 TM4SF1 GDF15 SMCHD1 DCAF7 ID1 AKAP12 CXCL8 SIVA1 SFPQ ALYREF SAC3D1 TXNIP MCM3 RBMX FABP4 SUPT16H CXCL1 HSPH1 SRSF2 RBM8A SAE1 EZR LSM5 XPO1 LSM4 RGS4 FABP5 NAP1L4 HP1BP3 MYEF2 TOMM40 POP7 HNRNPD JPT1 NUDT1 H2AZ2
Column: peerj-12-17616-s011.pdf-30-XRCC5

Genes (35): STC2 KHDRBS3 OXTR ABI3BP RND3 FGF21 USP53 PGK1 LITAF RBPMS CFLAR LMOD1 RPS29 ATP5ME DAB2 MYLK IL32 CEMIP SERPINE1 MT-ND3 PMAIP1 EIF4A2 CCBE1 RAB3B MAP3K20 CRIM1 DEGS1 TAF1D UCP2 BDNF RPS17 RCAN1 GREM1 RCN1 TXNRD1
Column: peerj-12-17616-s011.pdf-31-CYR61

Genes (41): CEMIP RCN1 RAB3B MAP3K20 GREM1 STC2 RBPMS IGFBP5 PMAIP1 OXTR LITAF TXNRD1 BDNF MT-ND3 TAF1D CCBE1 DAB2 ABI3BP EIF4A2 LMOD1 RCAN1 P4HA1 UCP2 USP53 RPS17 CRIM1 IL32 ATP5ME FGF2 CFLAR RPS29 KHDRBS3 HCFC1R1 PGK1 BNIP3 MYLK DES SERPINE1 ADAMTS6 DDIT4 RND3
Column: peerj-12-17616-s011.pdf-31-CYR61_1

Genes (41): MCM6 MCM3 DCTPP1 FAM111B RGS4 PEG10 WDR76 MSH6 UHRF1 MCM4 CENPX E2F1 H1-5 HELLS DNAJC9 STMN1 MCM5 MCM7 ATAD2 CHAF1A NASP USP1 CDC6 SRSF7 SRSF2 DTL H2AZ1 RANBP1 NUCLEOLIN ORC6 FEN1 CDT1 PARP1 PCNA GINS2 TYMS MCM10 CLSPN SLBP DNMT1 GMNN
Column: peerj-12-17616-s011.pdf-32-PTX3_1

Genes (40): MRTO4 DEK FUS ATAD5 TK1 HNRNPD RFC4 DUT TOMM40 FABP5 BRCA1 HMGA1 HSP90AA1 PHLDA2 TUBA1B HMGB1 SRSF3 HBEGF CENPK NOP56 SDF2L1 FBXO5 PCLAF SNRPB HSPA8 SUPT16H SMC1A CCNE2 CENPU HNRNPM CACYBP CCND1 EIF1AX RFC2 PGP PPM1G PSMC3IP SNRPD1 CDCA7 POLD3
Column: peerj-12-17616-s011.pdf-33-PRKDC

Genes (41): TPM3 RAD18 TOPBP1 CCT5 VRK1 EXOSC9 CCT2 HAT1 RPL22L1 BRCA2 SRSF10 HNRNPF RRM1 HSPD1 MSH2 TIPIN POLR3K PTMA SMC3 POP7 XRCC5 HNRNPU RAN PPP1R14B HNRNPR CHEK1 BAZ1B CBX5 CASP8AP2 BARD1 TMPO PA2G4 HSPE1 NAE1 UNG GPATCH4 PSMD2 NME1 C1QBP CCT6A UBE2T
Column: peerj-12-17616-s011.pdf-34-RFC3

Genes (42): PAQR4 TCF19 SET WDHD1 CALM1 DHFR EIF5A SERBP1 LIG1 MYBL2 ZWINT FANCB RBBP8 MCM2 MAD2L1 LMNB1 BLM DSN1 NCAPD3 HAUS8 CENPM CHAF1B CCND3 ASF1B FIGNL1 EZH2 POLA2 MASTL FANCA TUBB4B EMP2 SNRPE NUDC CENPW BRIP1 RPA2 SLF1 MMS22L BRI3BP PKMYT1 CDCA4 PRIM1
Column: peerj-12-17616-s011.pdf-35-KPNB1

Genes (42): ABCE1 GINS1 MTHFD1 EIF2S1 POLE3 LRRC59 TUBB RAD51AP1 POLE CENPQ RPA1 DTYMK RMI2 EEF1E1 RFC5 MCM8 FANCI KLHL23 PRDX1 TEDC2 CDCA5 DCBLD2 CDC45 ESCO2 POLE2 ODC1 YBX1 XRCC2 NR2C2AP CCNE1 MT-CO2 EXO1 PSIP1 SSBP1 MIS18A DPF1 DDX11 ORC1 BRIX1 RBL1 CCT3 GINS4
Column: peerj-12-17616-s011.pdf-36-CDC25A_1

Genes (42): ATAD3A ZMYND19 ARL6IP6 LDHB DDX46 CFL1 MSN EXOSC8 FJX1 GMPS LSM3 CPAP BAZ1A DHX9 SLC29A1 COPRS CYCS ALYREF SMURF2 SIVA1 EMP3 TMEM97 SMC2 XRCC6 SYNCRIP RIF1 ATP5MC1 RMI1 HSPH1 TFAM SMC4 SSRP1 PNN NOLC1 BZW1 PRIM2 MT-ND2 GGCT POLR1E LYAR PAICS UCHL5
Column: peerj-12-17616-s011.pdf-37-HNRNPA3

Genes (41): TFDP1 LRR1 CENPH PTGES3 JPT1 ARGLU1 YWHAH PRELID1 HAUS6 EZR LMNA RPA3 CLIC1 HSP90AB1 NTMT1 FAM161A ARHGDIA EXOSC2 PRMT1 ANKRD9 SUZ12 ATP5MC3 CSE1L NOP58 POLD2 CENPO PSMC5 G3BP1 NSD2 HMGA2 CCDC137 NXT1 FN3KRP PSMD1 NPM1 SFPQ PSMG1 SRRM1 UAP1 TUBB6 ILF3
Column: peerj-12-17616-s011.pdf-38-MRPL12

Genes (42): DYNC2I2 FARSB GSPT1 RUVBL1 STIP1 POLR1G MT2A NSMCE4A MRPL15 PNP YEATS4 YWHAQ ERH PSMA7 SASS6 DRAP1 FKBP5 RFWD3 ARPC5L MRPS26 MTAP OBI1 BOP1 DNAJA1 PPAT SNRPA1 PDAP1 EIF4G2 WBP11 MYBL1 UTP20 MYO19 C21orf58 TUBA1C PSMD12 SRM CKS1B ICMT EIF6 PEBP1 CDK2 NAP1L4
Column: peerj-12-17616-s011.pdf-39-HHIP_1

Genes (41): DKK1 ABHD11 SLC20A1 CCT8 U2SURP ESM1 MELK GCSH LSM4 NETO2 PRPF40A HMGB3 SPATA33 RPL39L SVIP YWHAB GTPBP4 EIF3A USP37 RBM3 UBE2N E2F7 AMD1 SSB HPF1 ENO1 PSMC3 FOSL1 NCAPH2 NUDT1 GLRX2 MND1 TOE1 MCMBP DKC1 HMGN2 PHB1 UBA2 LSM5 ADISSP TUBA1A
Column: peerj-12-17616-s011.pdf-40-GRWD1_1

Genes (41): TPRKB IFRD2 TMEM109 MRM2 PSMA3 JPT2 UMPS TRA2B SNRPG UBE2I SMC6 MT-ATP6 TIMM8A TMEM160 TCP1 UTP18 NUP62 BCLAF1 MAGOHB ACD HSPA4 GLRX3 RECQL SNRPF SF3A3 HRAS RFC1 TIMM10 NUCKS1 PAK1IP1 EIF4G1 TCOF1 PAFAH1B3 SAMD1 CAV1 MRPS34 SRRT HIRIP3 CLMB GPN3 HNRNPK
Column: peerj-12-17616-s011.pdf-41-HNRNPD

Genes (42): MT-ND5 RPS26 PRPF4 PLEK2 COPS3 CTNNAL1 CEP78 PUM3 MRPL3 MRPL20 PTBP1 MRPL17 RBM8A SNRPD3 DDX39A TEX30 RRP15 PLEKHJ1 CDC5L RRP7A H1-3 TUBG1 CENPN SAC3D1 RRS1 SHCBP1 SNRNP40 DONSON NOP14 SF3B4 CEBPZ C1orf35 CTPS1 IFT25 KCNMA1 DBF4 SMARCA4 NES CDCA7L UBE2L3 TSR1 TOR3A
Column: peerj-12-17616-s011.pdf-42-SMARCC1_1

Genes (39): DHX15 ECI2 CCT7 COMMD4 UBR7 PPIF NOL11 NHP2 NR2F2 CASP2 YWHAZ H2AX PKM CDK4 NCAPG2 MRE11 TGS1 CMSS1 ANP32A RBBP4 NIP7 UCK2 PRKAR2A LMNB2 TCERG1 PRRC2C ANP32B PSMB7 TELO2 CGAS DIAPH1 SRPK1 PUF60 RNPS1 RPP30 TIMM13 RRM2 PDCD5 NCS1
Column: peerj-12-17616-s011.pdf-43-MTDH

Genes (41): TRIP13 GLIPR1 POLR3G CD59 GNPNAT1 IPO9 PHF19 CDC123 SRFBP1 GTF3C6 RRP1B RBM17 DDX21 ILF2 C12orf75 TBX3 ADK ATAD3B ITPA CHD1 ZFHX4 USP14 UBE2S RANGAP1 CCT4 RSL1D1 NOP16 PTX3 DGCR8 HNRNPH3 RRP36 CORO1C EFHD2 CAP1 NUP153 WDR4 EED NFIC NDUFS6 TIMCC PCMT1
Column: peerj-12-17616-s011.pdf-44-CEP170_1

Genes (28): TIMM17A ANKRD26 RRP9 DCK NTM SLC25A51 THOP1 CENPV IMMT TRMT6 CCDC86 SLC5A3 TCHP MTF2 SRSF1 KHDRBS1 POLR1F EBP ZWILCH PAXX AGPAT5 CAVIN1 RPUSD1 RABIF NAF1 FRG1 NUP107 AKAP1
Column: peerj-12-17616-s011.pdf-45-PSMD111

Genes (42): CCDC86 TCHP VCP NOL7 BANF1 NAF1 UBE2M KRT19 SLC25A5 IMMT CENPV FRG1 PDCL3 DCK SNRPC ADRM1 SAE1 RABIF POLR1F NTM AKAP12 DDX24 DIAPH3 EBP RAB8A TIMM17A KHDRBS1 ZWILCH RPUSD1 CAVIN1 SRSF1 RRP9 AGPAT5 THOP1 WEE1 MTF2 NUP107 ANKRD26 SLC5A3 PAXX TRMT6 NAA15
Column: peerj-12-17616-s011.pdf-45-PSMD11

Genes (42): CISD1 UTP14A SMCHD1 CCDC34 LTV1 SYNE2 HAUS1 NOC3L SLFN11 NOC2L EIF5B MT-ND1 PPIH SNRNP25 PRSS3 PSMA4 MRPL14 AXL TACC1 KLF2 FABP4 DOCK10 PITPNB GXYLT1 NUP85 PRPF19 MT-CYB RRP1 KHSRP ACOT7 MRPS12 MRPL41 TTF2 STOML2 SLC8A1 TOMM34 EXOSC3 EID1 HACD3 TXN LSM2 VBP1
Column: peerj-12-17616-s011.pdf-46-BMS1

Genes (23): CTSC PNPT1 SNRNP70 ENOPH1 DDX56 CTDSPL2 SACS POP1 AHCTF1 ZC3H18 KIFBP NDUFAF4 SIGMAR1 ITGA6 ZC3H14 TFRC CEP15 ARL13B EFNB2 C9orf40 MICOS10 CCDC50 WDR77
Column: peerj-12-17616-s011.pdf-47-ATP1B31

Genes (41): SRP9 SIGMAR1 CCDC50 PSMC4 PSMB3 CTSC RPL7L1 AHCTF1 PHIP MICOS10 ARHGDIB ARL13B CTDSPL2 POP1 ZC3H14 DDX56 PSMD14 COA4 TRIM28 EFNB2 PNPT1 CEP15 KIFBP PSMB2 ITGA6 C9orf40 ENOPH1 SACS DBN1 CBX1 ZC3H18 TAGLN2 SNRNP70 RGMB WDR77 PSMB6 NDUFAF4 NDUFAF8 TFRC XPO1 EIF4A3
Column: peerj-12-17616-s011.pdf-47-ATP1B3

Genes (30): GATAD2A TMEM14B NOM1 PACSIN3 SRRM2 PSME3 EXOSC10 SLC2A4RG NDUFAB1 RBFA SLIT2 CISD2 HARS1 NUP188 INO80E NAA50 HPRT1 TRMT10C GLOD4 PLEC POLR3H PUS7 TTL SEC11C MYO1B PRPS1 SKP2 WNK4 PARP2 MAT2A
Column: peerj-12-17616-s011.pdf-48-RNF126

Genes (41): NDUFAB1 PACSIN3 TRMT10C IMP3 MYO1B FOXC2 EXOSC10 HPRT1 NUP188 CISD2 GSTO1 HTATSF1 PFDN2 PLEC PUS7 NAA50 INO80E SRRM2 SLC2A4RG PRPS1 GLO1 WNK4 NOM1 FBL RBFA MAT2A POLR3H SKA2 HARS1 VDAC3 EIF4A1 PARP2 WDR43 GATAD2A SLIT2 HOMER3 SEC11C TTL PSME3 GLOD4 TMEM14B
Column: peerj-12-17616-s011.pdf-48-RNF126_1

Genes (23): PSMB11 ING2 FGF5 SYNJ2 CHCHD3 HES4 MDN1 EIF3B EFTUD2 NUP50 H1-4 CAD NF2 MRPS6 TMEM121 DSEL UBTF CAPN2 FARSA CNBP MRPL16 LAP3 SURF2
Column: peerj-12-17616-s011.pdf-49-CENPB

Genes (40): HNRNPH1 NDUFB6 FRMD6 BCCIP MDN1 FAM111A THRAP3 SYNJ2 CAPN2 EIF5 UFD1 DNTTIP2 CNBP FGF5 EFTUD2 PHAX UBTF FARSA SURF2 EIF3B DDX3X CHCHD3 PARK7 TAF15 GRPEL1 HES4 TMEM121 PSMB1 NUP50 LAP3 H1-4 NF2 MRPL1 DSEL CAD MRPS6 PTTG1 TIMM8B H1-1 ING2
Column: peerj-12-17616-s011.pdf-49-CENPB_1

Genes (27): ATIC GALE PDCD11 NFATC2IP FHOD1 VPS29 DFFA MRPL42 NPM3 UACA DHCR24 ADGRL4 ESYT1 PITHD1 FAM216A GPATCH1 FKBP4 OLA1 RBM25 PXMP2 CKLF ACAT2 PBDC1 CNOT9 GMPPB CFAP20 DBNL
Column: peerj-12-17616-s011.pdf-50-EMG11

Genes (39): ATIC ZNF326 ACAT2 FHOD1 RBM25 FAM216A SPDL1 DHCR24 DNAJC8 HDGF PSMC1 CFAP20 DFFA GALE UACA RBX1 FKBP4 MRPL13 ADGRL4 NIFK DBNL PSMD7 OLA1 ACTL6A NPM3 PLP2 CKLF PDCD11 PITHD1 ESYT1 MRPL42 NFATC2IP PXMP2 VPS29 ENDOG PBDC1 GMPPB BCL7C CNOT9
Column: peerj-12-17616-s011.pdf-50-EMG1

Genes (27): SART3 STUB1 MAK16 DPM2 VARS1 NT5C FLNC AATF SPHK1 LAS1L PRPF8 H4C3 HMGXB4 AHNAK NUDCD1 MICAL2 PMVK SEMA7A CHORDC1 PUS7L GART FH FASTKD4 HSPA9 ACTR3 PTGES2 RABL6
Column: peerj-12-17616-s011.pdf-51-NSD3

Genes (42): SPHK1 HNRNPC CHORDC1 IMP4 NT5C MICAL2 VARS1 AATF MTCH2 PTGES2 FST ACTR3 DPM2 NUDCD1 MRPS23 H4C3 PRPF31 PUS7L PIN1 PMVK STUB1 ELAVL1 HMGXB4 SEMA7A ALCAM CDV3 GART HSPA9 SRP72 BOLA3 MRPL52 PRPF8 RABL6 FASTKD4 MAK16 MRPL11 AHNAK LAS1L FH HMGN3 FLNC SART3
Column: peerj-12-17616-s011.pdf-51-NSD3_1

Genes (31): TMEM70 CISD3 CARHSP1 QSER1 EIF2B3 API5 LUC7L2 S100A16 PHF14 PRRX1 GTF3A RAD51C NUP54 POP5 UTP11 VEGFC CNTLN NIT2 OXCT1 HYAL2 ATP6V1D WDR46 UCHL3 MRPL57 EEA1 CNDP2 FSCN1 SF3A1 CCDC85B MRPS25 EMP1
Column: peerj-12-17616-s011.pdf-52-LSM6

Genes (41): ATP6V1D OXCT1 POLR2F POP5 DEF8 HDAC2 CCDC85B PPP1CA PRRX1 MRPL57 EMP1 SF3A1 GTF3A TMEM70 CISD3 TOMM22 MRPS25 CNTLN PHF14 VEGFC XRN2 ANP32E PSMD6 NIT2 QSER1 NUP54 EIF2B3 EEA1 S100A16 CNDP2 FSCN1 UCHL3 HYAL2 SELENOH API5 LUC7L2 WDR46 MRPL22 UTP11 RAD51C CARHSP1
Column: peerj-12-17616-s011.pdf-52-LSM6_1

Genes (32): LETM1 NUDT15 TMX1 EXOSC4 RNASEH1 MAGOH PDS5B SWAP70 MFSD2A ENTR1 SMAP2 RAC3 MPDU1 LUZP1 COA1 LMO7 CFAP298 SF3B3 ITGB1BP1 ARF6 SCCPDH IPO5 NHERF2 SDC1 MRPL46 EHD4 PELP1 U2AF2 NIBAN2 PPP5C CAND1 ABRACL
Column: peerj-12-17616-s011.pdf-53-BYSL

Genes (40): ARF6 EXOSC4 PPP5C RPS19BP1 SF3B3 MRPS7 IPO5 SCCPDH ESF1 CFAP298 ENTR1 LMO7 NHERF2 EWSR1 ITGB1BP1 MFSD2A SMAP2 ABRACL U2AF2 COA1 SWAP70 GTF2A2 RAC3 MRPL46 CAND1 EHD4 PELP1 TMX1 LUZP1 LETM1 MLEC MAGOH NUDT15 NIBAN2 PDS5B SDC1 MPDU1 PNO1 PSMC2 RNASEH1
Column: peerj-12-17616-s011.pdf-53-BYSL_1

Genes (32): MET MRPL35 LRRC58 DERL2 GNL2 ILKAP BDP1 ZNF511 ECHDC1 STARD7 FOXD1 RNF8 PUSL1 BCAS2 NAA10 MRPL50 NUTF2 APEX1 DUSP14 PMF1 EHMT1 PNKP ERLIN1 PRP4K HDAC1 AKT1 YRDC FBXO17 DDX23 HIGD1A SMARCB1 DTD1
Column: peerj-12-17616-s011.pdf-54-DCAF131

Genes (42): PNKP CBX3 DTD1 BRD7 ECHDC1 NUTF2 BDP1 MRPL50 FOXD1 FBXO17 DERL2 DUSP14 AKT1 PMF1 RALA ILKAP MRPL35 BCAS2 MACROH2A1 LRRC58 APEX1 MET HDGFL3 ADAMTS1 ZNF511 EPB41L2 GNL2 TXNL4A HDAC1 PRP4K SMARCB1 RNF8 EHMT1 NAA10 FUBP1 STARD7 HIGD1A NONO PUSL1 YRDC ERLIN1 DDX23
Column: peerj-12-17616-s011.pdf-54-DCAF13

Genes (33): CIBAR1 SPIRE1 PBRM1 ASAP2 IPO7 HAS2 LUC7L3 SMARCA5 NAA20 AHNAK2 EDN1 CDK6 TSPAN5 MANF YLPM1 NIN MRPL34 CD2BP2 RBM28 RRAS2 LRPPRC DIS3 TOR1A MRPL44 MCUR1 MRPS11 PLGRKT PFKP ETF1 RWDD4 MRPS2 MEA1 POLE4
Column: peerj-12-17616-s011.pdf-55-STX2

Genes (41): MRPL47 HAS2 MANF THOC7 EDN1 SPIRE1 RBM28 LRPPRC COX20 AHNAK2 MRPS18C NAA20 MEA1 ASAP2 ETF1 DIS3 TSPAN5 SMARCA5 MRPL4 PSMA5 PBRM1 YLPM1 TIMM50 CD2BP2 POLE4 PFKP MRPS11 DIRAS3 RRAS2 IPO7 LUC7L3 PLGRKT DNAJC7 CIBAR1 TOR1A NIN MCUR1 MRPL34 CDK6 MRPS2 RWDD4
Column: peerj-12-17616-s011.pdf-55-STX2_1

Genes (29): ANKRD1 GTF2F2 NAXE SLC25A11 EGFR SLC7A2 EXT1 NDUFA9 RANBP2 SH3RF1 ARSJ MNAT1 HK1 NET1 UGDH USP10 LSM12 CAPN1 SAFB MCTS1 TXNDC17 HINT2 EIF4E IFT57 MCAM TRAPPC2 MGLL DOCK7 ATG3
Column: peerj-12-17616-s011.pdf-56-SEPT101

Genes (41): HINT2 CAPRIN1 EGFR MNAT1 EIF4E NET1 EXT1 ANKRD1 MRPL27 USP10 SH3RF1 SLC25A11 KPNA3 TXNDC17 GTF2F2 HK1 LSM12 S100A10 ARSJ NDUFA9 ATG3 CHCHD1 MCAM DCXR CAPN1 UGDH AHSA1 MRPS35 DOCK7 MGLL POLR2E DENR SAFB SPATS2L MCTS1 RANBP2 NAXE EMC6 TRAPPC2L SLC7A2 IFT57
Column: peerj-12-17616-s011.pdf-56-SEPT10

Genes (22): PCDH9 LRRC17 FLT1 HMOX2 CD9 POU2F2 TMEM18 KLF6 MMP1 DSP MRPL18 MRPL21 SELENOT BAD KRT7 GPRC5A H1-2 ANTKMT CLDN11 TRAM2 ALDH1A3 ARSI
Column: peerj-12-17616-s011.pdf-57-PPP2R2A

Genes (28): MRPL36 CD9 SELENOT KLF6 POU2F2 MRPL21 MRPL18 TFPI2 RPL26L1 LRRC17 PCDH9 ID1 ARSI FLT1 DSP TRAM2 GPRC5A ANTKMT KRT7 LYPD1 TMEM18 MMP1 BAD ALDH1A3 CLDN11 H1-2 GNG11 HMOX2
Column: peerj-12-17616-s011.pdf-57-PPP2R2A_1

Genes (32): MMP23B CCNL2 SSU72 AGRN CDK11B C1orf159 PUSL1 SDF4 MIB2 HES4 B3GALT6 ATAD3B VWA1 SAMD11 ISG15 ATAD3A CPTP C1QTNF1 SLC35E2B ACAP3 UBE2J2 MRPL20 FNDC10 NADK INTS11 PLEKHN1 KLHL17 DVL1 MXRA8 CDK11A TMEM240 NOC2L
Column: peerj-12-17616-s013.pdf-0-Unnamed_0

Genes (37): ICMT FAAP20 PANK4 PLEKHG5 CEP104 PEX10 ACOT7 KCNAB2 PRKCZ MORN1 DFFB RNF207 PLCH2 CAMTA1 PHF13 C1orf174 TNFRSF25 NPHP4 SMIM1 KLHL21 RER1 TNFRSF14 NOL9 LRRC47 HES5 GPR153 TMEM52 SKI THAP3 DNAJC11 WRAP73 TPRG1L RPL22 ZBTB48 PRXL2B TAS1R1 MEGF6
Column: peerj-12-17616-s013.pdf-1-GNB1

Genes (32): H6PD TNFRSF9 RERE GPR157 UBE4B RBP7 PER3 SRM PARK7 UBIAD1 SPSB1 LZIC DFFA PGD CASZ1 EXOSC10 MTOR CENPS ENO1 PEX14 CLSTN1 PIK3CD SLC2A5 SLC25A33 FBXO44 NMNAT1 KIF1B FBXO2 TARDBP TMEM201 ERRFI1 MASP2
Column: peerj-12-17616-s013.pdf-2-VAMP3

Genes (37): SZRD1 DHRS3 HSPB7 DNAJC16 NPPB EFHD2 CPLANE2 KAZN FHAD1 VPS13D CTRC AGTRAP PLEKHM2 SLC25A34 CASP9 TNFRSF1B FBXO42 PLOD1 FAM131C PDPN TMEM51 MFN2 DDI2 AGMAT MTHFR EPHA2 MIIP SPEN TNFRSF8 MAD2L2 UQCRHL NECAP2 PRDM2 FBLIM1 ZBTB17 KIAA2013 CLCN6
Column: peerj-12-17616-s013.pdf-3-FBXO6

Genes (38): CDC42 LDLRAD2 KIF17 NBL1 UBR4 HP1BP3 EMC1 AKR7A2 ECE1 SDHB CDA MFAP2 RCC2 CAMK2N1 ALDH4A1 PLA2G2A WNT4 EIF4G3 SH2D5 SLC66A1 ZBTB40 CROCC TMCO4 PADI1 MRTO4 DDOST USP48 MICOS10 HSPG2 MUL1 CAPZB ALPL NBPF3 PINK1 IFFO2 C1QA OTUD3 ATP13A2
Column: peerj-12-17616-s013.pdf-4-NBPF1

Genes (37): PAQR7 C1QB ID3 SYF2 FUCA1 LUZP1 RHCE EPHB2 GALE STPG1 E2F2 ELOA AUNIP KDM1A CLIC4 NIPAL3 SELENON PITHD1 HNRNPR STMN1 RSRP1 HMGCL LYPLA2 PNRC2 TCEA3 LDLRAP1 MACO1 SRRM1 RPL11 ASAP3 TMEM50A HTR1D SRSF10 ZNF436 MAN1C1 RCAN3 MTFR1L
Column: peerj-12-17616-s013.pdf-5-C1QC

Genes (41): SH3BGRL IFI6 AHDC1 MAP3K6 HMGN2 DNAJC8 THEMIS2 MED18 GPR3 TENT5B PPP1R8 SFN RCC1 EXTL1 GPATCH3 ATP5IF1 SLC9A1 TRNP1 STX12 SESN2 CRYBG2 XKR8 TMEM222 ZNF593 PHACTR4 NUDC CEP85 ZDHHC18 WDTC1 PIGV WASF2 UBXN11 EYA3 DHDDS ARID1A FAM76A RPS6KA1 RPA2 CD52 PDIK1L GPN2
Column: peerj-12-17616-s013.pdf-6-PAFAH2

Genes (34): TAF12 MECR IQCC TINAGL1 BSDC1 SRSF4 OPRD1 CCDC28B PUM1 SERINC2 COL16A1 FAM229A TMEM234 EPB41 SPOCD1 PTP4A2 YTHDF2 HDAC1 GMEB1 FAM167B ADGRB2 TMEM39B SDC3 HCRTR1 SNRNP40 KPNA6 EIF3I ZCCHC17 PEF1 KHDRBS1 RAB42 FABP3 TXLNA PTPRU
Column: peerj-12-17616-s013.pdf-7-SNHG12

Genes (39): PSMB2 RNF19B EVA1B LSM10 ZMYM1 KIAA0319 COL8A2 PHC2 AGO1 TSLIG1 SFPQ TMEM54 S100PBP SMIM12 STK40 MAP7D1 ZNF362 NCDN NHSL3 TRAPPC3 AK2 RBBP4 AZIN2 ZMYM4 TFAP2E C1orf216 YARS1 THRAP3 TRIM62 AGO3 SYNC ZSCAN20 ADPRS CSMD2 CLSPN ZMYM6 MNMIP1 FNDC5 AGO4
Column: peerj-12-17616-s013.pdf-8-ZBTB8A

Genes (36): AIRIM SMAP2 MYCL MFSD2A CAP1 FHL3 RRAGC RHBDL2 PPT1 MEAF6 OXCT2 ZFP69B RLF MRPS15 AKIRIN1 NDUFS5 GNL2 UTP11 DNALI1 TMCO2 CDCA8 PPIE ZMPSTE24 MYCBP SF3A3 MACF1 SNIP1 TRIT1 MTF1 CSF3R C1orf122 YRDC PABPC4 ZC3H12A INPP5B ZFP69
Column: peerj-12-17616-s013.pdf-9-OSCP1

Genes (34): CTPS1 DMAP1 CITED4 KLF17 P3H1 ATP6V0B SZT2 ELOVL1 HIVEP3 FOXJ3 PPIH PTPRF CCDC24 ZNF691 ZNF684 DPH2 MED8 PPCS C1orf50 CCDC30 SLC2A1 B4GALT2 KDM4A SVBP CDC20 ST3GAL3 IPO13 TIE1 YBX1 SLC6A9 NFYC HYI ERMAP SCMH1
Column: peerj-12-17616-s013.pdf-10-EXO5

Genes (40): NSUN4 KLHL27 RNF220 TMEM53 MAST2 PIK3R3 TESK2 EIF2B3 MOB3C MKNK1 CDKN2C DMRTA2 PLK3 CMPK1 KIF2C TRABD2B TMEM69 SPATA6 PTCH2 ATPAF1 LURAP1 NASP PRDX1 FAF1 AKR1A1 UQCRH BTBD19 BEND5 LRRC41 HPDL HECTD3 RAD54L RPS8 MMACHC TOE1 GPBP1L1 EFCAB14 MUTYH UROD STIL
Column: peerj-12-17616-s013.pdf-11-ERI3

Genes (39): BTF3L4 NRDC DHCR24 CC2D1B OSBPL9 PARS2 ZYG11B GLIS1 ORC1 TXNDC12 IFT25 EPS15 PODN ZFYVE9 RAB3B CPT2 ECHDC2 SSBP3 LRRC42 CYB5R5 ZYG11A YIPF1 SCP2 PRPF38A GPX7 KTI12 TTC4 MAGOH TMEM61 TCEANC2 COA7 LRP8 TMEM59 MRPL37 NDC1 TUT4 CZIB USP24 ACOT11
Column: peerj-12-17616-s013.pdf-12-RNF11

Genes (38): TM2D1 DNAJC6 USP1 FGGY MYSM1 LRRC40 ROR1 LEPR SLC35D1 OMA1 RAVER2 AK4 PRKAA2 SERBP1 MIER1 ATG4C NFIA JAK1 ALG6 PGM1 TACSTD2 SGIP1 DOCK7 ANGPTL3 GADD45A DEPDC1 LRRC7 GNG12 JUN PDE4B DIRAS3 DNAI4 CACHD1 PATJ WLS EFCAB7 ITGB3BP LEPROT
Column: peerj-12-17616-s013.pdf-13-PLPP3

Genes (31): TYW3 DNAI3 FPGT IFI44L PTGER3 AK5 FUBP1 NEGR1 MIGA1 ACADM ZRANB2 PIGK SSX2IP RABGGTB ADGRL2 RPF1 NEXN CTBS PRKACB USP33 LPAR3 PTGFR CTH ADGRL4 DNAJB4 CRYZ GIPC2 IFI44 MSH4 GNG5 TTLL7
Column: peerj-12-17616-s013.pdf-14-SRSF11

Genes (37): GBP2 LRRC8B LRRC8D RBMXL1 BCL10 LMO4 CCDC18 ZNF644 GBP1 MTF2 C1orf52 SELENOF HS2ST1 RPL5 CCN1 GBP3 COL24A1 DDAH1 RPAP2 CDC7 GTF2B DIPK1A ZNF326 SH3GLB1 GBP5 EPHX4 TGFBR3 BTBD8 GLMN EVI5 TMED5 PKN2 ODF2L KYAT3 GBP4 ZNHIT6 LRRC8C
Column: peerj-12-17616-s013.pdf-15-SYDE2

Genes (32): FRRS1 RTCA CDC14A DPH5 GCLM CNN3 ABCD3 PALMD SNX7 DPYD F3 TRMT13 ALG14 RNPC3 SLC71A1 PTBP2 SASS6 PRMT6 TLCD4 VCAM1 SLC25A24 EXTL2 COL11A1 RWDD3 BCAR3 DNTTIP2 FNBP1L SLC30A7 DBT SLC35A3 AGL S1PR1
Column: peerj-12-17616-s013.pdf-16-DR1

Genes (35): GSTM3 HENMT1 ELAPOR1 STRIP1 GSTM4 ATP5PB STXBP3 FNDC7 ATXN7L2 GNAI3 WDR77 SORT1 PSRC1 WDR47 CSF1 AMPD2 SLC16A4 GSTM2 KCNC4 CHI3L2 TAF13 CLCC1 CD53 PRPF38B CYB561D1 LAMTOR5 GPSM2 RBM15 DRAM2 PSMA5 LRIF1 CEPT1 AHCYL1 GSTM5 CELSR2
Column: peerj-12-17616-s013.pdf-17-FAM102B

Genes (35): PPM1J WNT2B BCAS2 NGF AP4B1 TMIGD3 RSBN1 MOV10 VANGL1 SLC22A15 TSPAN2 HIPK1 SIKE1 TTF2 ATP1A1 DCLRE1B TRIM33 PTPN22 OLFML3 PHTF1 PTGFRN CAPZA1 RHOC DDX20 RAP1A NRAS IGSF3 SLC16A1 TAFA3 MAGI3 KCND3 ST7L LRIG2 CD58 CSDE1
Column: peerj-12-17616-s013.pdf-18-C1orf162

Genes (33): GPHRA NBPF15 ITGA10 SEC22B TENT5C PIAS3 WDR3 RNF115 SRGAP2C WARS2 NOTCH2 ANKRD35 POLR3GL NBPF12 SRGAP2B RUMY4 MAN1A2 NBPF10 NUDT17 TXNIP LIX1L NBPF20 GDAP2 PRKAB2 RBM8A PEX11B NBPF26 RUMY3 ZNF697 POLR3C RUMY2 PHGDH ADAM30
Column: peerj-12-17616-s013.pdf-19-TRIM45

Genes (34): C1orf54 PDE4DIP CTSS NBPF19 PRPF3 MTMR11 BCL9 TARS2 MCL1 NBPF14 CHD1L APH1A NBPF11 GPHRB ECM1 H4C14 RPRD2 H4C15 CIART BOLA1 MRPS21 GOLPH3L NUDT4B H3C13 PLEKHO1 NBPF9 ANP32E SF3B4 VPS45 PPIAL4G ACP6 OTUD7B ENSA SV2A
Column: peerj-12-17616-s013.pdf-20-FMO5

Genes (38): RIIAD1 TDRKH GABPB2 S100A2 S100A13 MINDY1 S100A6 ZNF687 SETDB1 POGZ S100A4 SEMA6C PIP5K1A S100A16 S100A11 MRPL9 OAZ3 S100A9 S100A8 PSMB4 LYSMD1 FLG C1orf56 CDC42SE1 PI4KB PSMD4 S100A10 PRUNE1 MLLT11 RFX5 CERS2 S100A3 THEM4 TUFT1 VPS72 ARNT SNX27 SCNM1
Column: peerj-12-17616-s013.pdf-21-CTSK

Genes (40): EFNA4 ZBTB7B CHRNB2 EFNA3 CKS1B CREB3L4 IL6R GATAD2B ADAR PYGO2 PMVK SLC39A1 KRTCAP2 TRIM46 CRTC2 MTX1 RAB13 PBXIP1 EFNA1 MUC1 RPS27 THBS3 SLC50A1 UBE2Q1 SNAPIN UBAP2L FLAD1 CHTOP JTB DPM3 ATP8B2 KCNN3 INTS3 SHC1 SLC27A3 HAX1 TPM3 LTAP1 ADAM15 ILF2
Column: peerj-12-17616-s013.pdf-22-AL162258_2

Genes (40): ETV3 PMF1 NAXE GPATCH4 ISG20L2 SCAMP3 SLC25A44 CCT3 YY1AP1 HCN3 FDPS UBQLN4 KHDC4 METTL25B PAQR6 GLMP RUSC1 DAP3 PEAR1 LMNA MEX3A CLK2 SH2D2A GON4L ARHGEF2 NES MRPL24 HDGF MEF2D MSTO1 ENTREP3 RIT1 IQGAP3 ASH1L PRCC SSR2 SMG5 CRABP2 LAMTOR2 SYT11
Column: peerj-12-17616-s013.pdf-23-GBA

Genes (37): B4GALT3 IGSF8 PFDN2 DUSP23 DEDD USF1 NCSTN DCAF8 NIT1 PIGM IFI16 TSTD1 FCGR2B PEX19 CD84 ADAMTS4 F11R UFC1 COPA CASQ1 TAGLN2 KLHDC9 NHLH1 VANGL2 SDHC TOMM40L MNDA APOA2 USP21 CD1D MPZ PPOX FCGR2A CFAP45 CADM3 PEA15 NDUFS2
Column: peerj-12-17616-s013.pdf-24-KIRREL1

Genes (39): SFT2D2 TADA1 DDR2 RGS5 POU2F1 SLC19A2 ALDH9A1 DUSP12 DPT NOS1AP CCDC181 GPR161 MGST3 RGS4 DCAF6 ATF6 TBX19 CCDC190 UCK2 C1orf226 HSD17B7 PBX1 CD247 MPC2 TMCO1 UAP1 SCYL3 NUF2 MPZL1 NME7 POGK BLZF1 FIRRM METTL18 UHMK1 CREG1 TIPRL ATP1B1 OLFML2B
Column: peerj-12-17616-s013.pdf-25-FCRLB

Genes (30): ABL2 TOR3A COP1 FMO4 PAPPA2 VAMP4 PRRC2C SLC9C2 FAM20B SEC16B CACYBP SUCO TOR1AIP2 DNM3 SOAT1 RASAL2 METTL13 DARS2 PRRX1 CENPL PRDX6 GORAB KLHL20 ANGPTL1 PIGC ZBTB37 MRPS14 RC3H1 RALGPS2 TNFSF4
Column: peerj-12-17616-s013.pdf-26-KIFAP3

Genes (37): RGS2 PDC DHX9 C1orf21 PLA2G4A STX6 HMCN1 CEP350 RGS18 GLUL ARPC5 SMG7 PTGS2 MR1 RGS1 SWT1 NCF2 NIBAN1 TPR RGS16 ACBD6 RNASEL IVNS1ABP TSEN15 IER5 XPR1 RGL1 UCHL5 EDEM3 LAMC2 LAMC1 TRMT1L QSOX1 RNF2 KIAA1614 ODR4 NMNAT2
Column: peerj-12-17616-s013.pdf-27-TOR1AIP1

Genes (35): ARL8A INAVA CSRP1 KCNT2 CDC73 ZBTB41 CAMSAP2 DDX59 KDM5B ATP6V1G3 PKP1 KIF14 RNPEP IPO9 UBE2T C1orf53 CFH ASPM NEK7 ELF3 PTPRC CFHR1 B3GALT2 NAV1 GLRX2 TNNT2 IGFN1 LMOD1 SHISA4 TIMM17A PHLDA3 PPP1R12B ZNF281 GPR37L1 TMEM9
Column: peerj-12-17616-s013.pdf-28-TROVE2

Genes (37): REN DSTYK CHI3L1 GOLT1A ADORA1 RUMY1 RASSF5 ADIPOR1 RBBP5 CYB5R1 KLHL12 ELK4 PRELP SRGAP2 RAB29 RAB7B TMCC2 BTG2 SLC41A1 MDM4 NUAK2 PIK3C2B SOX13 KISS1 ETNK2 SLC45A3 SNRPE NFASC IKBKE NUCKS1 FMOD CDK18 OPTC PPFIA4 EIF2D PPP1R15B ATP2B4
Column: peerj-12-17616-s013.pdf-29-RABIF

Genes (33): NEK2 C4BPB SERTAD4 SYT14 PACC1 RCOR3 PFKFB2 CR1L HSD11B1 NSL1 SLC30A1 LAMB3 CD46 VASH2 TRAF5 YOD1 DTL IL19 CAMK1G HHAT CD55 G0S2 FLVCR1 LPGAT1 PPP2R5A INTS7 ATF3 PLXNA2 UTP25 TATDN3 BATF3 IL24 NENF
Column: peerj-12-17616-s013.pdf-30-DYRK3

Genes (34): RPS6KC1 SMYD2 DUSP10 MTARC1 MTARC2 MARK1 KCNK2 PROX1 MIA3 CAPN2 CNIH3 RRP15 CENPF DISP1 KCTD3 WDR26 PTPN14 FBXO28 BROX NVL RAB3GAP1 HLX IARS2 TAF1A BPNT1 EPRS1 SPATA17 DEGS1 TGFB2 LYPLAL1 AIDA GPATCH2 CNIH4 TP53BP2
Column: peerj-12-17616-s013.pdf-31-ANGEL2

Genes (37): MIXL1 PSEN2 JMJD4 ABCB10 RNF187 ACBD3 ARF1 LEFTY1 ITPKB ZNF678 TRIM11 ENAH TAF5L C1orf35 MRPL55 TMEM63A EPHX1 IBA57 NUP133 SDE2 PARP1 OBSCN SNAP47 H3-3A GUK1 LEFTY2 LBR LIN9 SRP9 RAB4A H2AC25 PYCR2 GJC2 CCSAP RHOU ACTA1 COQ8A
Column: peerj-12-17616-s013.pdf-32-DNAH14

Genes (37): LYST TTC13 NTPCR IRF2BP2 DISC1 COG2 MTR TSNAX KCNK1 CHRM3 TARBP1 LGALS8 SLC35F3 C1orf198 COA6 HEATR1 GALNT2 FAM89A EGLN1 TOMM20 PGBD5 NID1 MAP10 SPRTN GGPS1 EXOC8 GNG4 PCNX2 TBCE FSAF1 ERO1B ARV1 GNPAT RBM34 ARID4B GPR137B SIPA1L2
Column: peerj-12-17616-s013.pdf-33-URB2

Genes (37): KIF26B CATSPER1 RGS7 ZNF670 ZNF692 COX20 PGBD2 ACP1 GREM2 ALKAL2 CHML ZNF496 TFB2M CNST ZNF695 DESI2 FH CEP170 PLD5 SH3YL1 ZNF669 SH3BP5L NLRP3 AHCTF1 OPN3 ZNF124 EXO1 TMEM18 ZNF672 HNRNPU SMYD3 DRC8 ADSS2 ZBTB18 AKT3 SCCPDH SDCCAG8
Column: peerj-12-17616-s013.pdf-34-FMN2

Genes (29): CPSF3 RRM2 IAH1 TRAPPC12 RNASEH1 ID2 EIPR1 NOL10 ADAM17 MBOAT2 PXDN SOX11 SNTG2 ITGB1BP1 HPCAL1 ODC1 COLEC11 RNF144A LPIN1 ASAP2 SLC66A3 ADI1 E2F6 TAF1B KLF11 ROCK2 PDIA6 YWHAQ RPS7
Column: peerj-12-17616-s013.pdf-35-AC116614

Genes (36): OSR1 CENPO HS1BP3 MFSD2B TP53I3 UBXN2A WDR35 LAPTM4A CYRIA FAM228B SDC1 ATAD2B LRATD1 FKBP1B ITSN2 KCNS3 WDCP SMC6 MATN3 DNAJC27 ADCY3 PUM2 DNMT3A SF3B6 NBAS PTRHD1 RHOB NCOA1 TTC32 POMC GEN1 DDX1 KLHL29 EFR3B LDAH RDH14
Column: peerj-12-17616-s013.pdf-36-TRIB2

Genes (41): HADHA SLC30A3 RAB10 ATRAID DRC1 EMILIN1 SNX17 UCN SLC35F6 AGBL5 TMEM214 SUPT7L EIF2B4 FNDC4 GPN1 CENPA TRIM54 KHK BABAM2 CCDC121 ZNF513 ZNF512 HADHB MPV17 ASXL2 PREB KIF3C CGREF1 IFT172 GAREM2 MAPRE3 CAD NRBP1 SLC4A1AP PPM1G RBKS GTF3C2 SELENOI MRPL33 SLC5A6 OST4
Column: peerj-12-17616-s013.pdf-37-DTNB

Genes (36): STRN LCLAT1 CEBPZOS LTBP1 QPCT CDC42EP3 MEMO1 YIPF4 HEATR5B RMDN2 SPDYA EIF2AK2 LBH TSLIG3A TTC27 ATL2 GALNT14 CRIM1 CEBPZ FEZ2 NDUFAF7 DPY30 SPAST CYP1B1 PPP1CB RASGRP3 FOSL2 PRKD3 CLIP4 BIRC6 EHD3 SLC30A6 TRMT61B WDR43 XDH YPEL5
Column: peerj-12-17616-s013.pdf-38-AC104695

Genes (31): SRSF7 MTA3 MAP4K3 TTC7A MCFD2 THADA PKDCC EPAS1 RHOQ PPM1B PIGF PREPL PRKCE DYNC2LI1 COX7A2L SOS1 SOCS5 SLC8A1 GEMIN6 ATP6V1E2 PLEKHH2 ZFP36L2 CRIPT LRPPRC GALM DHX57 HAAO EML4 CAMKMT SRBD1 MORN2
Column: peerj-12-17616-s013.pdf-39-HNRNPLL

Genes (36): CLHC1 STON1 PEX13 PAPOLG ACYP2 RPS27A NRXN1 EFEMP1 RTN4 PUS10 USP34 VRK2 MSH2 PPP4R3B PSME4 REL DEMA1 CCDC85A BCL11A CHAC2 FBXO11 EPCAM PPP1R21 LHCGR EML6 MTIF2 FANCL FOXN2 SANBR SPTBN1 PNPT1 MSH6 ERLEC1 ASB3 CFAP36 CCDC88A
Column: peerj-12-17616-s013.pdf-40-CALM2

Genes (37): PELI1 MEIS1 ANTXR1 PPP3R1 DNAAF10 CNRIP1 NFU1 FAM161A PNO1 COMMD1 UGP2 FBXO48 PLEK AFTPH SLC1A4 CEP68 GFPT1 APLF SPRED2 EHBP1 WDPCP TMEM17 RAB1A SNRNP27 GMCL1 B3GNT2 AAK1 ETAA1 SERTAD2 CCT4 MXD1 C1D VPS54 ANXA4 LGALSL MDH1 ACTR2
Column: peerj-12-17616-s013.pdf-41-XPO1

Paper: PMC11216188 (part 2 of 5)
